Gene lists read by software from the paper's tables and supplementary files (Rummagene). Names were converted to human gene symbols, whatever the organism studied; row order is not kept.

Genes (22): ANK1, APBB2, ARID3B, CFH, COL1A2, DOK5, DPP4, DUSP5, FUT8, GNLY, IL12RB2, IL26, LIF, LIMA1, LTA, NFE2L3, P4HA2, PTGIS, SHCBP1, STEAP1, ZBTB32, ZNF215
Column: v1.xml-Table_1-Unnamed_1

Paper: PMC2810715
